Paper: PMC13569442
Gene lists read by software from the paper's tables and supplementary files (Rummagene). Names were converted to human gene symbols, whatever the organism studied; row order is not kept.

Column: 41380_2026_3659_MOESM1_ESM.docx-10-Cytokines
Genes (7): CXCL8, IFNG, IL10, IL4, IL6, IL9, TNF

Column: 41380_2026_3659_MOESM1_ESM.docx-11-Cytokine
Genes (34): BDNF, CCL11, CCL19, CCL20, CCL25, CXCL10, CXCL6, CXCL8, EGF, FGF2, HGF, IFNG, IL10, IL11, IL13, IL15, IL16, IL17A, IL17C, IL17F, IL2, IL22, IL2RA, IL33, IL4, IL5, IL6, IL7, LTA, MIF, TGFB1, TNF, TNFSF12, VEGFA
